Gene lists read by software from the paper's tables and supplementary files (Rummagene). Names were converted to human gene symbols, whatever the organism studied; row order is not kept.

Genes (10): AQP4, CNP, GAD2, GRIN1, MAG, MBP, MOBP, MOG, MPO, TALDO1
Column: microorganisms-11-02902.nxml--Gene
Caption: highest TM-scores, excluding randomly arranged and unrelated proteins (TM-score < 0.3), leaving 29 arrangements (**Table 3**)  Linear and three-dimensional identity between SARS-CoV-2 antigens and self-antigens, and antigenic properties of each combinationNMDAR1MPOMOGGAD65PLPTransaldolaseMAGCNPMOBPMBPAQP4

Genes (9): AQP4, CNP, GAD2, GRIN1, MAG, MBP, MOBP, MOG, MPO
Column: microorganisms-11-02902.nxml--Autoantigens

Paper: PMC10745528
